Paper: PMC11408218 (part 2 of 4)
Source: Rummagene, which extracts columns of genes from supplementary tables. Genes are given as human symbols even where the study used another organism, and not in the table's order.

Column: Table1.xlsx-Table_S7-Unnamed_1
Genes (2370): RNF213, APOL2, PDHA1, DUSP1, CHN2, PCNX1, STRADB, RELT, VSIG10L, DEFA4, ZNF107, PIWIL4, MYO5C, MYL6B, BMP2K, RAB24, KLF6, COL4A2, ABCA3, BLTP3B, SVOPL, ELOF1, OSGIN2, ICOS, PKIG, AK1, FNIP1, ANP32B, HECTD4, GALC, GSPT1, MAF1, POLQ, MT1E, STAM, APOC1, HEMK2, NEDD4L, ID3, ABCA2, CREG1, CEBPB, CENPE, FYB1, COX17, C1QTNF1, SLC6A12, LRRC4, REXO5, PLK4, RNF11, FAM47E, BTN3A1, PTK7, PRG3, BOP1, SUPT20H, ELANE, ANKHD1-EIF4EBP3, FCGBP, LNX2, LAPTM5, MAPK14, BMAL2, ANTXRL, HCAR3, NDC80, TIE1, NNMT, C1orf216, ATP1B2, MYBPC3, DOCK4, ZNF462, GID4, TRIM25, NLRP12, TNFSF10, TCN1, MX2, ARHGEF40, KPNA2, NR5A1, STAP2, CNEP1R1, CMTM2, SPX, ITPRIP, MICAL3, LAT2, MS4A3, KIF7, SLC66A3, PPT2, UBL7, ZNF487, CXCR1, PCGF5, CIP2A, UBE2T, TTC39A, YARS2, RESF1, REXO2, DNAJA4, GPSM1, CAPZA1, TMEM86B, PINLYP, CD79A, ADAMTS2, TBXA2R, EVI2A, RBM38, TRIM22, ADGRE3, HMGN5, PTTG1, SPTBN2, UBQLN2, PBX1, AREL1, TTC16, TDRD9, ADGRL3, PITHD1, TNS1, PACSIN2, NCF2, FBLN2, CLEC11A, HIF3A, RIC3, WWTR1, MYT1, ZNF521, ERMAP, GINS3, LAGE3, C21orf58, DHX34, MARCHF8, CRISP2, PKP2, BNIP2, IFIT3, SNTB2, MELK, TMTC1, CASTOR2, CCDC34, CTSL, SACK1D, PFDN4, RRM1, SGIP1, FSTL3, CD34, GIT2, CD200, KIF18B, CYTH1, HK1, MARCO, ARHGEF35, NBPF26, KDM3B, AEBP1, GIPR, ARL4A, IRAG2, FAM8A1, CENPU, DMPK, ADD2, H2AX, LY96, LVRN, BICD2, CYB5R4, KIF15, CYP4F3, DIPK1B, SLC4A10, FKBP4, SEC14L3, CCDC149, ATP8B4, MRPL48, CAVIN1, SMIM5, SHANK3, RACGAP1, BIN2, ABTB3, PASK, LYN, NFE2L2, RGS2, PBLD, LDB2, PRXL2C, SPRYD7, DUSP6, SNX10, DCN, HELLS, SAMD1, CDCA5, FOXO3, HSPA6, DOCK5, RCCD1, GBP5, HACD1, CCR7, NOSIP, ZNF711, PIP4K2A, IRF1, LIFR, KCNJ15, HAGH, RIT1, AMN, SLC5A10, KBTBD6, HJURP, NRARP, CDC20, CYBC1, CHST7, MCTP2, SNN, OR10Z1, NFATC4, TAPBP, SORBS1, THBD, MBOAT7, ZNG1C, PLXNA2, MZT2A, BLK, KIFC1, KAT2A, TIPE1, GMIP, TAPBPL, ITGA9, WDR91, RUNX2, TTK, CFAP58, JUNB, LIMK2, NADK, DENND4A, TNFSF13B, TMTC2, XK, IFNAR1, ARRDC2, TLR4, VCPKMT, B3GNT9, KREMEN1, DPM2, SPECC1, WDHD1, SPRY1, PSG3, DOK3, HHEX, SRGN, ALDH4A1, HLA-B, TXNDC5, RNF141, TMEM217, DNAJC6, SLC6A19, P2RY13, MACC1, ITSN1, SSH2, NAP1L5, ANKRD9, MME, ARNT2, AHSA1, CD274, KIF18A, FOXM1, CPOX, TLR6, ARHGEF5, RCBTB2, FGFR1OP2, DENND2B, SGSM1, CBX6, RECQL4, FNBP1L, PIGQ, KEL, GJA4, KCNA2, CENPN, AR, ADORA1, CACNA1I, CLEC12A, ACP1, YPEL4, C1RL, SEMA4D, SLC8A1, DYNLL1, ZNFX1, LTK, HLA-E, IFI16, HEXB, N4BP2, ELL, MCM10, THSD7A, PCNA, MR1, CPQ, BBOF1, IL18R1, B3GAT1, SLC51A, MAST3, CWC27, MCMBP, XPC, CSF2RB, DCAF11, RAB30, RAB3D, SLC26A8, BAZ2A, CSNK1D, ST3GAL1, GYPE, PLEKHO2, PDE6G, HPS1, STAT5B, TMC5, EIF4E3, GOLGA1, UEVLD, LCN2, USB1, RPS8, SCPEP1, DMAC2L, TUSC3, ZFP36, CBS, IKZF3, CNN3, RNF166, IFT80, ST14, SLC14A1, CLIC2, GATA2, DAAM1, FYRD1, IGLL1, RPF2, CR2, PIK3CD, EXOC6B, EI24, EGLN1, TPM2, CDH23, NYNRIN, NOD2, SMIM1, IGL, ORC1, MLX, DYNC2I1, COBL, ANKH, ALDH9A1, SSTR3, TRIM38, CDC25A, RNF19B, HEMGN, LEF1, MOB1B, NIBAN3, ST6GALNAC2, DEFA1B, SETD1B, CCN1, PSG11, HOOK1, INKA2, ZNF346, ZFP28, TLCD4, TFDP2, SV2B, ARL3, MNDA, IFT56, CPB1, STOML2, FLT1, CCL3, CFLAR, TPGS1, SSPN, FPR3, TMEM70, ANO1, DLGAP5, MGP, RNF10, C9orf78, FUT7, HMMR, GJC2, ITGB1, CETN2, QTGAL, TMIGD2, SETX, OSBPL6, GPC3, HERPUD2, MAP1LC3B2, ADAR, SEL1L3, PRTN3, CREB5, ASIC1, WDCP, FADS2, TASL, MATN2, TACC1, ADA, SLC43A1, CNTNAP3, RGL2, FBXL5, ASAH1, SRSF8, NCAPG2, HELZ2, MEGF9, TFRC, PIM1, ADGRA3, BDH1, ACOT11, MRPS16, ZMAT2, PANK1, KIF5C, VPS9D1, DTL, C3orf62, KCNS1, PRSS57, TRIM9, PIN4, TNFRSF19, ANKRD13D, PLEKHH1, KIF21B, CCDC68, NLE1, EVI2B, CLIP1, SELENBP1, UBE2S, ACSL5, FANK1, COXFA4L2, LMNB2, S100A11, C9orf40, CAMTA2, CRISPLD2, TCEA1, ZNF428, DOHH, ZNF319, COP1, KIF23, DDX3Y, TLR1, TANGO2, SERPINI1, ZNF746, FAM168A, TMIE, HRK, TOP3A, AXIN2, PAGE2B, ZSWIM6, PKLR, TIMM23, IGF2BP1, PHLDA2, AOC2, UACA, MYOF, KIT, RPL29, KATNIP, NCOA1, TRIM8, RHD, EXT1, SHISA4, MRPL14, SLC16A9, DHX29, LUM, CXXC5, RUSC2, FOXP1, ARHGEF37, PITPNA, ITM2A, ADCY9, TNFRSF10C, GBP3, PCCB, PTPRN, ASPM, CD38, F2R, SIAH3, COL4A5, EGF, MRPL21, CBX7, HES1, ACY3, ZNF334, PLXNC1, CDKN3, EPPK1, HTRA4, CTNNAL1, VMP1, TMEM121B, PBK, SDC2, MAFB, TRIM7, EPX, IL13RA1, NCOA4, CHRNB3, RASSF2, TRIM21, SLC25A21, ACOT9, PPP1R14B, POU6F1, PAPSS1, HSDL2, KIF19, SOD2, MNT, THEMIS2, AKNA, SLC2A9, BUB1, HYAL3, PATL2, STK10, SMCO4, NECTIN4, RUNDC3A, FOXO6, TESC, IL12RB1, ORC6, CENPA, STOM, CA8, GAL3ST4, TAP2, BEST1, MST1, PTGIR, RRP9, RUFY4, ITM2C, CBX2, DCAF6, GPR15, TCL1A, TMX4, GMPR2, MYH14, RASGRP4, MEX3B, RNF103-CHMP3, SLFN14, MAP2K4, PTX3, TYK2, APOBEC2, RIPOR2, ANPEP, UBQLN1, KRT81, LITAF, MPC2, TUNAR, HPSE, CAMSAP2, OPA1, PIGB, CCPG1, PLAC8, ELOB, PFKFB4, HNRNPH2, MCOLN2, TPD52L2, H1-10, HAL, ERGIC1, SEMA6A, CCR9, EXO1, TNRC18, SPOPL, GNAI1, RFESD, FKBP1B, CNRIP1, IGF2R, GPR68, DPPA4, CTBS, BEND2, PDZD2, GH1, ZNF215, ZBTB38, SKA1, CCT2, BID, CNPPD1, SIAH2, GRB2, TXNIP, IGSF3, CTSS, AGMAT, LGR6, GPR27, LMTK1, APOBEC3H, KLF11, QPCT, DOC2B, ATP6V1B2, PRSS23, TBKBP1, MAPK8IP3, CENPO, PRSS2, MXD1, MPZL3, ESRRA, FERMT2, CAPN2, VPREB3, OSBPL9, LILRB2, ALAD, C5orf58, INO80C, TTLL3, EIF2AK1, ATOSB, YIPF6, TMEM9, C1QB, GSR, UBE2O, XKR3, EXOC1, LEPR, ST13, TMPRSS4, BMAL1, LYRM4, CDC16, PDLIM4, TMEM158, LPCAT3, AHCTF1, AIDA, PDK3, POFUT2, PDCD1LG2, LATS2, TIMELESS, FUT8, IQSEC1, OBSL1, TUT7, LZTFL1, RP1L1, CREBRF, RMND5A, SLC27A2, APOL6, CLCN3, ARAP1, SLC12A2, MBOAT1, DCAF12, MYO1B, MAP3K5, CEP63, DSE, TSHZ2, FIS1, MPP1, GAB2, WLS, AURKB, DIAPH3, SLC12A9, PXDN, LRRC1, OSM, MOB1A, TP53INP1, TMEM127, GHITM, MXD4, USP9Y, POSTN, DBH, SUSD3, ZNF839, DHFR, CD2AP, SOAT1, F2RL1, ZNF200, EPSTI1, CLSPN, GULP1, RELN, RARA, RLIG1, USP12, PLAUR, FAM229B, INKA1, SLCO2A1, CYRIB, TTC12, ARVCF, ATF6, CTSE, TRIP13, CLPX, SSH1, SLC7A11, GADD45G, CPD, TLN2, ODAD4, RHBDF1, CDC45, FTL, RPL21, CSAD, ADIPOR1, PPM1F, TECPR2, PTCH1, DENND4B, SIGLEC9, CASP1, RTN4, FKBP11, MBD3, ADAP2, SMARCA1, SLC7A3, FAM117B, NPNT, EPHA4, E2F8, TNFRSF1A, KRT79, SPTA1, TMEM71, SLC22A1, SLC49A4, LTF, SYNE2, GRIK5, PCLAF, MXI1, LYZ, SPC25, SH3GLB1, NAIP, SIPA1L2, NTAN1, CYB561D2, BCAR1, ELOVL6, CLIC1, MICA, PROM1, PILRA, ABCB10, MYBL2, NUCB2, HSP90AB1, OCIAD2, THEM5, SAP30L, CD70, MARS1, GADD45GIP1, CLEC2B, EXOC6, KCNH3, ACSS3, POC1B, RHBDF2, B2M, BIRC2, IGF2, DEFA5, XPO7, SDSL, PNMA8B, TRPV4, ZWINT, FKBP5, CDCA8, JAML, CPSF7, ELOVL5, CDCA7, ESPN, UQCRH, C1orf116, MARCKSL1, CDK1, CD7, CCS, TRAPPC14, DDB1, CXCR2, EFHD2, MEFV, ARMH1, ABCC4, PLCB4, C1QA, ZDHHC18, ZCCHC2, CXCL16, H2BC11, TMEM164, IL18BP, ZNF276, EPOR, GDPD3, TBK1, JAKMIP1, OPLAH, JCHAIN, FLVCR2, NUAK2, MSR1, CENPF, CPA3, SRPK1, RTN2, PRDX1, GOLM2, PPP4R1, KIF13A, NEIL3, TLR8, MLC1, EPB41, RAF1, MIMS2, IMPA2, ZNF230, KCNK5, FBXO7, CTSA, ARHGEF11, KRT1, SCO2, RGS16, VOPP1, IRAK4, HSH2D, SLC25A38, IRF2, NHLRC4, ENTPD4, MYB, CEBPE, PKMYT1, SEC14L4, SMC2, CYB561, ATG16L2, WIPF1, DLK1, DAPP1, CX3CR1, HAUS4, NMI, FADD, GK, NREP, TMEM139, ACOX1, PANX1, FPR1, LYL1, IRF2BPL, SLC25A5, MYC, TFPI, RBFOX2, ITGAX, GPLD1, PHF13, ITM2B, HEXIM1, CASZ1, BTN2A1, BACH2, KIF11, ZNF229, ACVR2B, PPIF, PARP4, RPLP0, FN1, APEX1, SMC4, RIPK3, PFKFB3, C16orf54, ZNF182, CSF3R, PLCL2, NDUFA3, DZIP3, CA1, RPP40, ARAP3, NFIC, NPR3, STEAP4, FHL2, SMIM10, CCDC127, SPG11, DEPP1, IFITM3, ARHGAP32, LRP5, KIAA1586, TSEN34, CYTL1, MYL4, PHTF1, CDKN2D, SMARCD3, PTPRN2, CANT1, QSOX2, CST7, NSUN7, CEBPD, REM2, SUSD6, PDZD4, BSPRY, PDLIM2, PAPLN, MTHFD1L, ILF2, MX1, NACC2, CLDN1, LAG3, NCAPG, ZFP36L1, RPS5, POLE2, NBEAL2, AIF1L, MAEA, TRIM58, MRPL42, SGK1, ORMDL3, BCL2L15, UBFD1, CLMB, CFAP20, SLC25A44, UTY, TTC22, POFUT4, UBAC1, CRB1, GLIPR1, RGS3, RRM2, MBD2, SNCA, SGMS2, RNASEH2C, QPRT, RSRC1, GOT1, COL26A1, RIPOR3, RGS18, CEACAM6, SEMA7A, PCBP4, AP5B1, MCM7, MCM2, MSL3, CDCA2, GOLGA7, GBP4, ERVH48-1, RALB, ZNF396, IL15RA, PHYHD1, CYTH4, BORCS8, RNF5, TLCD2, SH3BP5, HEPACAM2, BAALC, KPNB1, MFSD6L, CCNB1, C1QTNF4, LAP3, PPP1R18, RAD51AP1, ALS2CL, HMOX1, FBN1, GZMH, TRANK1, PDE2A, ZNF687, ADAM19, CCDC187, WDR62, IFIT2, CMAS, SRPK2, CHST15, ST6GALNAC1, ATP2C2, BTBD9, TXNRD3, SPTLC3, XDH, CCDC91, FOXP2, RNF135, NPTN, SPDL1, MTSS2, CDKN2B, FUNDC2, PLEKHA4, TDP2, TIMP1, PTPRF, RNF111, KDM5D, HMGB3, PPT1, UBXN2B, CD48, ANKLE1, TAS2R40, MBD6, LILRA5, SOCS3, UBB, MAEL, DEF8, TCEANC, IFIT1, BPGM, MID2, WDFY3, CCR1, MAP4K5, KIF4A, LINGO3, TMEM184B, PHF21A, ALDH6A1, INHBA, FAM131B, SLCO3A1, PAQR7, PKIA, RBM20, HDC, FAM20C, OR6N1, ASPH, TREM1, SMAD6, PELO, TMEM154, CPXM1, TRADD, EPOP, IL18RAP, ARHGEF17, EGLN2, LHFPL2, TRIM45, HSPH1, ADAM8, ABLIM1, RPGRIP1, SLC6A8, PLAGL1, ARFIP1, EIF1AY, CYP1B1, BTN3A2, TCN2, PHC2, RHCE, FLCN, CROCC2, WHRN, CTSG, TSPAN5, LHFPL5, RAP1GAP2, PYCR1, AK5, IL1RN, FOS, SPTB, ACSL6, TCEAL9, RFC4, CDK8, PARP14, CEACAM3, HPS3, SYDE1, ZMYND15, CDC42EP3, ANO5, RNASET2, SESN3, UCP2, CXorf38, FYCO1, CABLES1, ST6GALNAC3, ATIC, SLC2A4, CENPH, HTRA3, RAC3, IRAG1, ASAP3, TLE2, SPINK2, CIT, PRL, KRT2, TRIP10, SERBP1, NPEPPS, RNF13, C5AR1, GADD45B, ODAPH, RAD54L, PIP5KL1, GYPB, PHOSPHO1, GNG8, DHRS9, GLDN, SLC12A6, ADM, CLEC9A, CDC34, MTBP, CCDC71L, AP2S1, CR1L, BZW2, PXMP2, PIP5K1B, NRP2, RAP2A, RASSF3, NUCLEOLIN, MRC2, IDS, PPP2R5B, SH3BP2, IL6R, ZNF415, BCL2L1, MANSC1, NAP1L2, IQGAP3, SRBD1, PIK3C2B, RAD51, SLC20A1, ESCO2, RBX1, OTOF, ALYREF, PELI2, IL15, TMEM45A, CDC6, TCF3, NET1, COL1A1, FBXO5, CASP4, TRAK2, LYPD2, YBX1, AHSP, TSPAN7, AQP9, PXN, HAPSTR1, SLC6A9, STX12, CD46, TMEM106C, EPHB1, SLA, ZNF438, SPIDR, DNPH1, ABCG2, TNFSF14, BEST3, EEF1AKMT4, OSBPL2, TET2, KIF6, ABCB5, IFT140, TSHZ3, GINS2, CILP2, TIMM8A, UBN1, PSME4, SNX18, ZNF267, LAMP1, AUTS2, PLAAT1, CAMSAP3, STAT3, H1-0, FNDC3B, N4BP1, CCNY, PRDM1, CD24, MPPE1, GATA1, SELPLG, KIF14, ISCA1, MYCN, S100B, SOX12, KCNMA1, PELI1, MSL1, IFRD2, CKS1B, SIRT7, CAV1, CASP8, PRKCG, TAP1, ISCU, TAF4B, CCT3, MOSPD1, MINDY1, H2AJ, IRF6, KAT2B, XRN2, PLPPR2, CDS2, DLGAP4, MRTO4, GPR155, NPC1, RCL1, EPB42, EXTL3, CDYL, MKI67, PAGE2, SP100, NME1, SCML2, ABCB6, HSD17B11, VSIG4, FFAR2, STK38L, IKBKB, NSUN3, IL1R2, NPEPL1, LRRC2, MPO, KMT2D, LMBR1L, NCAPH, SEC61A2, VNN2, TIPARP, TSPO2, SLC2A3, DEFA3, MS4A4A, MED15, PHF11, RASSF8, SLFN12, RAB11FIP1, TERF2IP, STMN1, GMPR, ZNF385B, SLC2A14, IRF9, AKT1S1, FRAS1, TMOD1, DACT1, DUT, LAMP2, SLC16A1, TENT5C, ZNF418, BLVRB, SLC22A31, YIPF2, CDT1, SVBP, DENND5A, MYO5A, CRACD, CISD2, DNAH17, KLF10, POLD2, MYD88, NUDT4, STRADA, DTHD1, CDCA3, TLE3, MICAL2, ERCC2, EOMES, ZNF22, GALNT5, LOC400499, RNF24, AGO4, KIAA0319, TICRR, TGFA, UVSSA, RANBP1, PGM2L1, TFDP1, IL40, CHEK1, RMI2, SACK1F, TIMP3, MMP8, HSPA4L, TRIM10, SERPINF1, TTC9, SCD, ARRDC4, MMP25, LIN7A, TEDC2, CTSC, RAB33B, MCL1, CENPM, SHLD1, HERC5, SVEP1, CNIH3, PEG10, H3-3A, SLC1A5, XPO6, LPAR2, TMEM33, SOS2, RBMS3, CHID1, PTPRJ, OLFM2, SCML1, MZT2B, CELF2, VSIG10, ARL15, SLC16A10, TGM2, CFAP210, DPF3, YES1, LIMS2, RPL7L1, DLEC1, AIM2, CKAP2L, PACSIN3, TYMS, ANKRD55, BSG, CDCA7L, MAPK13, CRIPT, KANK2, PPCDC, ERF, PRKCB, DCHS1, CASS4, HSPB1, MKNK1, ALPK1, MAML3, RAB3IL1, LGALS9C, BTNL8, GPR65, DIXDC1, GCA, AURKA, PANX2, FOSL2, PSD, SLC26A11, OR2W3, TGOLN2, SKA3, WEE1, CLDN16, ADGRG1, KCNN3, CPT1A, CDC27, ST8SIA4, GALNT3, DHRS7, ADAMTS10, PGRMC1, RETN, LPGAT1, U2AF1, ATP6V1A, SLC46A3, BEND7, CDK5RAP3, NOTCH1, IFFO1, SEMA3B, RBM47, PRDM8, EDEM2, IFI44, DGLUCY, LARP1, PHF1, LOC122455342, DUSP18, KNL1, SDCBP, MBD5, NSMCE1, AVIL, POLD1, CCT4, CALHM2, CDK6, ZBTB32, TBC1D22B, ZNF704, FAM13B, SAMD9L, FBLIM1, TUBG1, PDE7B, HMGA1, EPB41L1, FECH, CAT, TFR2, RFC3, CAPZA2, PLS3, CLDN9, DYRK3, CYREN, ODC1, DGCR2, NME4, STRBP, RORC, AKT1, FAM178B, EFEMP1, KRT80, IER2, PPP2R3C, CEP83, RASGEF1A, EIF1B, CACHD1, NAMPT, OGFRL1, SYT11, CCNA2, APOL1, RNASEL, MTPAP, SGSH, SNAP23, BGN, ZNF285, SNX22, MFSD2B, AKT2, STK11, TTC28, SMCHD1, RNF14, HROB, A4GALT, VCF2, IL10RA, PRRG4, TMEM245, FCRL6, GLIPR2, CHI3L2, ZNF33A, PARM1, ZNF135, ADGRG6, WDR26, RILP, IFITM1, CD58, SIGLEC5, TET1, VCF1, BTRC, SOCS2, MCM3, NT5C2, DDX60L, FRMD6, LGR4, BANF1, BYSL, LPP, RUMY2, PAQR9, PARP8, CAMKK1, FRMPD3, PI3, ROBO1, CCNB2, MCM4, LDHB, POLR3K, PLAG1, CCR5, OSBPL11, PAWR, EBI3, PISD, RTP5, P2RX7, SPC24, OLFM4, SLC2A1, STAP1, AQP10, PRR33, ZNRF2, IFNGR1, ATP5MF, FAM153A, CD79B, MTA3, NRBF2, BCL11A, MLLT3, AFF2, LRRN3, BEX5, PLIN4, TMEM119, GCLC, STMN3, PCMTD2, FRAT2, PLPPR3, SLC9A8, SEMA4B, KLHL2, CCL5, HSPBAP1, RUBCNL, MAOA, TUSC1, NETO2, ZNF483, BCL6, RC3H1, RNF149, IPMK, TGFBR3, KLF9, SCD5, ACKR1, CR1, MAU2, SLC15A4, SMIM3, SECTM1, OAZ1, DNAJB2, SPAG5, HDGF, CORO2B, APOE, KCNH7, TMCC2, RRAGB, NEBL, FGD4, CAMK2G, RAB11FIP4, JAZF1, FAM20B, PRR5L, CDC42SE1, CCNF, TNF, POMC, PLD4, TIGIT, SACK1A, IGFBP2, ARHGAP42, RGS10, TECTA, UBE2H, CMTM6, MYO18B, DNAH10, PLVAP, MOSPD2, ZNF653, RRM2B, SOD1, TBC1D14, BABAM1, ARRDC3, PTTG1IP, KLF1, DPYD, TRIM56, ATP6V1D, RHOQ, CRISP3, MBP, FAXDC2, CTSB, RPA1, FAM53C, CD84, TBC1D25, THNSL1, BCL7A, PANK2, CD300A, RBM5, DHRS11, MFAP2, KCNQ5, FAM174A, ZNF185, JAG2, PTGFR, NEDD9, EDIL3, RGS6, DDI2, ELF2, KCTD12, H3-3B, ABCA1, MIDN, SORL1, IFI6, COL17A1, ARSG, ELAPOR1, PIAS1, TMEM140, IGFBP4, EPDR1, RGCC, STMP1, UBE2W, CABP5, LMNB1, RPIA, CNN2, SFXN3, RHOB, LPCAT4, DAZAP2, SARDH, FAHD1, ST18, ZFAND4, COL5A1, HLA-F, PALD1, SLC28A3, FHIP2A, BATF2, TMEM63B, MSH2, LPCAT2, NUGGC, CCR10, ITLN1, ZFTA, KDM5C, GLRX5, RAB2B, TMEM14B, FBXO9, SLC4A1, DCK, SMTNL1, ZBP1, NUDT5, NPAS2, MAN2B2, ZNF23, DSP, SCARF1, SPATA9, FAM157D, NPM3, N4BP3, ETV6, PLEKHN1, TCP11L2, GYPA, IFNAR2, PAPPA, SPIB, SMAP2, FBLN1, ZNF154, RAI14, JAK2, SERF2, TMEM144, SEPTIN11, RIDA, BICRAL, KLRG1, PPP1R3B, AKAP12, OPTN, USP3, ARHGAP18, CES1, ARHGAP27, PCNT, SRRD, RNASE3, CDK14, USP6NL, GDA, SH3GLB2, FAM234B, GPR34, ADAM23, SLC16A6, CEACAM8, RPS4Y1, CMPK2, SERPINE1, FAM20A, CNKSR1, PECAM1, SRRM2, SLC2A5, IQCN, THOC7, H2BC15, VTI1B, ATXN10, GNA11, STAT1, IST1, LCP2, YIPF1, ELL2, SHPK, DTX3L, SLC9D1, LOC124904411, DMTN, IFIT1B, LAPTM4A, SNX27, YOD1, APBB3, GLB1L2, AZU1, TUBB, C4orf50, CAMK4, ZNF117, SELENOK, C5AR2, OSBP2, SARM1, HNF4A, SEC62, B4GALT2, IL4R, AGPAT4, SOX6, HTATIP2, BRK1, RAB25, TINAGL1, NUDT1, MACROD2, NUMB, CENPI, KCNN1, CPXM2, CDKL1, FCGR1A, NEFL, NINJ1, COBLL1, PBX2, H3-5, KIF2C, NEK2, MYBPC2, PYCR3, ADAMTSL2, SLC7A8, PDE9A, GPAT4, TMPRSS9, ARHGAP23, H2AC6, SERPINE2, MYH11, SEC24D, SLC22A16, FANCC, DENND3, FRMD4A, CAP1, KIF20A, MAMLD1, PRKAR1A, RCAN2, SOX4, SLC6A6, KDM6B, GINS1, OLR1, GSTM5, SWT1, NSMAF, MYO1F, CLIC3, TAL1, RETREG1, AGPAT5, FBXL4, LONRF3, IFRD1, PRDX6, SMOC2, ELF3, TOX2, TRO, PLK1, TPM4, MAP3K3, PCYT1A, TRIM69, CARMIL1, TNFSF18, CLEC7A, CLPB, FAM219A, TMCC3, ZC4H2, RPS6KA1, RAD23A, ZNF683, IL10RB, RHAG, NLGN3, CD53, PIMREG, WNK1, PRRT4, TBCEL-TECTA, PICALM, LTB4R2, STK36, NOS3, RNF152, SUSD4, LIPN, TOP2A, IFT52, FCHSD1, SCN1B, BEX4, UBXN10, CACNA2D2, SPAG9, CLEC12B, MACO1, NF1, STAT2, IGF2BP2, PDK4, TBCEL, ELF4, SLC22A23, FOXO4, OASL, GALM, PHF12, PHF14, CHIT1, SLC45A4, FRAT1, ATP5F1E, DPCD, ASH2L, DYNLT5, FRY, PNP, STX3, OTX1, TMEM14C, CLDN4, RAB3IP, COL1A2, SIRPA, DZIP1L, TMEM167B, PSMB9, TF, FZD1, ERN1, ALDH5A1, MARCHF3, VASP, REPS2, CLEC18A, SLC22A5, PROK2, PROS1, DCXR, PPP2R5C, BNIP3L, PNMT, RNF130, FEN1, PTPRE, LCP1, ERO1A, PPME1, ZSWIM5, APOO, BUB1B, TPX2, GNG12, FGL2, PSMF1, NLRP1, NBPF15, MAB21L3, KRT86, ANKRD13A, CITED4, VWA1, IGF2BP3, LSMEM1, PIK3R5, MAF, CCDC28B, E2F3, AUNIP, SNRNP25, PRNP, SNRPF, ZNF607, TNFSF11, KLHL21, MCM6, RANBP10, PPFIBP1, GABARAPL2, TROAP, SMOX, EOGT, ELN, VAT1, POLE, MICALL2, SLC7A5, CLK3, GTSE1, AK7, NR3C2, ARMH2, MAP3K8, RBFA, CYRIA, KCNE3, DYNC2I2, ACSL1, CCR2, PREX1, BCL2L13, APOBEC3A, MEOX1, ZFPM1, MAN1C1, RNF123, F5, PKDCC, PTPRK, OAS3, SERPINB10, GBP2, DLL1, GASK1B, FCRLA, GALNT6, CARD19, TARM1, ABHD2, BMP3, ZC3H12A, WWC3, BCL10, EVA1A, NFIX, CCL3L1, CCN3, ALDH7A1, TUBB6, TPST1, TK1, FASLG, ABCC3, FBXL13, NUF2, PRCP, S100A16, MIA2, AJUBA, PPP1R3D, UBE2C, NSUN5, RHEX, ZBTB47, CRIP2, BACH1, GRAMD1C, TRIM59, HAS1, APOBEC3G, ANK1, HMGA2, GRIN2C, NFIL3, VANGL2, SLFN11, STRAP, ATP5MG, HIP1, PLLP, HSPG2, MMP2, MEF2D, CAMP, NLRC5, UBALD1, SNX20, SLAMF7, HOXC4, COL5A3, DHRS12, GBP1, RNF144B, GDF15, IFITM2, PPP2R2B, MT1F, ART4, ZBTB12, ZER1, ERG, ARHGAP25, RALGAPA2, SKAP2, ARL11, E2F2, GKN2, USP20, PGLYRP1, FHDC1, DHRS3, TNFAIP2, PKP3, MLKL, GABRE, PAICS, BPI, IFNGR2, TLE1, HILPDA, RASSF1, ATXN1, ZRANB1, RPL22, ERV3-1, KLHL3, KCNJ2, CXCR3, STRIP2, ZBTB10, SIPA1L1, HSPA2, DEPDC1B, TMEM273, ZNF106, SH3BGRL2, SHCBP1, CARD8, VCPIP1, COL6A3, PAX5, CACNA1E, FAM246C, ADRB2, NFKBIZ, SLC25A20, HMBS, RHBDD1, UROD, PLEK, PGS1, RIOK3, BIRC5, TRAFD1, ABCA13, RAP1GAP, ARHGAP26, EPS15, NIBAN1, GGCT, CCDC138, QTMAN, PTPN12, TMEM52B, ADAMTSL5, ACKR2, CACUL1, C9orf72, SNAI3, ADAM9, C1orf226, SYTL3, CCNDBP1, LPO, PPFIA4, ZNRF1, CCDC167, TMEM225B, SP110, TNFSF12, KNDC1, PPP1R12B, JUP, DGAT2, TMEM9B, KIF26A, SAMD8, DMC1, TNFRSF17, DAPK2, TSPYL5, PMEPA1, PSMB6, ZNF333, CHAC2, PCDH9, FBXO38, GPA33, ANLN, ERVFRD-1, ATG14, ARHGEF12, PARP9, HPGDS, SLC16A5, C9orf153, IBA57, TIMM13, POLR1D, DCUN1D1, FCGR2A, UBE2D1, BTF3, CDH1, ZSWIM8, SIGLEC1, AMOTL1, STX11, PPOX, AHCY, TLR5, TLR2, EIF3J, TRAF4, SBNO2, SETMAR, TEPSIN, JPT2, IKBIP, SIGLEC16, POLL, GLT1D1, TRIB1, MSC, RER1, CKS2, DEFA1, LRRK2, KATNBL1, DNAJB4, RHOBTB3, MINPP1, DEAF1, PLCG2, CHEK2, TACSTD2, CA2, OR2T8, PRDX2, NOG, NHSL2, TWF2, GAB3, DEPDC1, GPX7, ESPL1, ANKS6, WIPF2, HYCC2, TMEM37, NABP1, SLC25A39, PDE4D, TMCC1, NAP1L4, MEST, SASH3, MGAT3, MKRN1, ODAD2, SLC25A37, PSMB8
